Paper: PMC6663624
Gene lists read by software from the paper's tables and supplementary files (Rummagene). Names were converted to human gene symbols, whatever the organism studied; row order is not kept.

Column: main.nxml--Gene_symbol
Caption: identified 72 genes, all of which were upregulated with A-grade ACR (Figure 2 , **Table 2**)  Differentially Expressed Genes During ACRTRAT1TOXLINC00861CD3EITM2ATBX21ATP1A3ITKZNF683MS4A1ETS1PRF1RASGRP1GZMMIL2RBUBASH3AB3GAT1PDCD1NKG7SAMD3IL32THEMISNELL2TSPAN5CPNE7APBA2SLA2TMEM204TTC24JAKMIP1GRAPH2AFAP1L2TOX2PYHIN1GPR18KIAA0125
Genes (35): IFNG, SH2D2A, CD8B, GZMK, CTLA4, SH2D1A, CXCR6, EOMES, FCRL3, CD247, LAG3, CD8A, BCL11B, GPR174, VCAM1, KLRK1, CD96, ZAP70, ZNF831, TIGIT, CXCR3, CXCL13, GZMH, GZMA, KLRC4, CD27, LEF1, GPR171, GZMB, SIRPG, ABCD2, KLRC2, LCK, P2RY10, FASLG

Column: main.nxml--Gene_symbol_1
Genes (33): TMEM204, APBA2, GPR18, NELL2, TTC24, PDCD1, TOX, AFAP1L2, SAMD3, RASGRP1, B3GAT1, CD3E, NKG7, ZNF683, TBX21, TOX2, ETS1, TSPAN5, IL32, UBASH3A, ITK, ITM2A, ATP1A3, IL2RB, PRF1, MS4A1, JAKMIP1, TRAT1, PYHIN1, CPNE7, SLA2, THEMIS, GZMM
